Paper: PMC9241446 (part 28 of 50)
Source: Rummagene, which extracts columns of genes from supplementary tables. Genes are given as human symbols even where the study used another organism, and not in the table's order.

Column: DataSheet_1.xlsx-Supplementary_file_1-Unnamed_79
Caption: R-packages limma (28) and clusterProfiler (29) respectively. The gene set libraries for GSEA ( **Supplementary File 1**)  Gene set library for GSEA  Click here for additional data file
Genes (599): PRPF18, RAPGEF5, CRLF1, BARD1, SHANK2, PTGES3, SLC22A13, PRND, SLC7A5, SLC29A2, YTHDF1, CDH23, SHH, FCGR2B, ERLEC1, PEF1, RPS11, PCF11, CEMIP, ZNF480, RHOA, HSPA2, LCP2, IFNG, EXOC7, PLD1, HMGA1, OSMR, PIEZO2, MDM2, MAP4K2, AP2M1, MEN1, GATA2, NDUFA13, CAMK2D, ADIPOR2, OR2AG2, DRD3, WNT7A, TCL1B, RANBP3, VTN, RPL6, MYH6, NFATC1, LRTM2, TAOK2, FYN, MUC16, IL13RA1, MAPK9, CDK5, ACTR10, HYLS1, MMRN1, TRIM4, NPM1, OBP2A, ARHGEF6, HAP1, RHOV, NCOA3, PTPRF, H3C11, COL11A1, CCL16, CD3D, BRAF, NDEL1, CREB5, ORMDL3, INSIG1, PSMB2, SPHK1, ADRA1A, GOLGA5, PDGFA, CXCL5, OGT, POLR2D, TBC1D9, PPP2R5C, PDE3B, CARD8, WNT8A, CRYM, IL15, ELOVL5, SIRT1, ERCC4, HOXB13, SETD2, ABHD4, INS-IGF2, STAT1, JUN, SLC24A2, PDZD11, NUP43, RNF152, MYOM3, RBPJ, OR13F1, PRKACA, MAGOHB, STRA6, RPS15, FADD, AMHR2, RPS14, ANAPC15, DENND1B, ADAMTS3, COL4A5, RTN4R, ATP6V1C1, GRM7, ANXA2, ANXA1, SCN1A, TNRC6B, PSMA8, PAFAH1B2, PER2, AGR2, RFC4, TMIGD3, ITGAV, SRGAP2, MEF2C, POP4, GNGT1, DRC4, RIT2, F3, BLOC1S3, TTBK2, RYR3, TPR, HIP1, MRAP, CERT1, HAUS1, MCM5, PROM2, NDUFS4, SIX4, WNT16, MRPL44, NUP62, RPS10, SOX4, WNT9B, CDKN2A, RAPGEF1, CGA, INS, DDX1, TMC8, RPL9, MED12, PDE1B, KHDRBS1, SYDE1, CFHR2, IDI1, ITGAX, LLGL1, EDN1, BLK, CLIC3, GJA1, DUSP15, SIL1, PSMB1, CIC, CACNG1, VAV3, SIRT2, ARHGEF9, HEY2, EPHB3, HOOK3, CX3CL1, CTSA, DUSP4, PIK3C3, SOX9, MTM1, ATXN3, CLDN15, SAMD4B, VDR, ADORA2A, RAG1, DYNC2I2, CDK5RAP2, CACNG5, ERC1, ZNF134, CCNB3, EDC4, MRPL19, PTPRU, GOSR2, MBOAT7, LGALS9, BMP6, PLD2, CHUK, ANKRD54, CDKN2C, H2BC11, PELI2, KIF1B, ERBB3, GNG13, PAX1, MAPK7, TENM2, RRAS2, UGGT1, PIK3R5, WIPF1, GOLGB1, PLA2G5, RAD50, BRINP2, CST5, FGF7, WDR43, CASP3, CSNK2A1, SMC3, PSMF1, CDK1, SEC62, NCK1, DIABLO, GSTT1, DNM1L, PYGB, MRPS24, THOC6, ANAPC10, EPS8L2, GSK3B, COL13A1, LRRC4B, CUL1, USP9X, ADRB1, INPP5K, EFL1, GCGR, ARHGEF1, IL4R, SMURF1, BAG5, OR10H1, MAPKAPK3, GPR26, FTH1, UCN2, DCSTAMP, C5AR2, ESYT1, FGF4, CD24, GOLGA2, CCL25, CDKL4, HRAS, PHOX2A, LRG1, MRPL14, NOS3, HS3ST3B1, MKI67, MEF2A, TBC1D22A, KCNH3, NDUFS2, WNT9A, TGFBR1, KIF3B, CAMK2B, GDAP1L1, CBY2, RPTOR, SSH2, RIMS1, HMGB4, IFNGR2, ATP6V1G1, PDZD7, HTT, SHC3, SCN5A, MESP1, PTPRR, TTPA, RAB3A, ARF4, ZC3H12A, BRD4, DAGLA, CASP1, UBC, PRMT2, ASB8, ERBIN, TNPO2, HRG, CRIPTO, DHRS3, CSF2RB, DTWD2, POM121C, ABL1, CTSZ, RHOB, SLC19A2, FMR1, NEDD1, DMC1, RAB33B, NKX3-1, PRKACB, RPL5, RPL37, AFG2A, POLR1A, USP19, CD3E, HADHA, NDUFC1, GLUL, RPL35, PIWIL2, EGLN3, CUL5, DUSP5, VPS51, OR4K1, PLN, PIP5K1B, VPS35, MAP7, CHMP1A, RASGRP1, DLX1, SYK, KNG1, IRF9, PPP3R1, MPV17, HSPA8, HAX1, HNRNPA3, RPL18A, SESN2, GPI, MYOD1, IL6, CCL11, C8B, MCTP1, HSP90AA1, PIK3CB, ZNF470, SRC, SOCS1, HDAC6, MAP3K14, SERP1, C6, RAPGEF3, PIP5K1C, ACTG1, PIK3CG, LIF, NLRC5, NFKBIA, TIMP1, SEC14L1, PIK3R2, TNFSF12, PAFAH1B1, CCL14, NCR1, PDGFC, GTF3C5, RASSF2, AKR1C3, CTSH, CCL19, SMPD3, COX6B1, IL18, FOXS1, UFL1, CTSL, NOS2, CST3, IGF1R, CLTB, PSME4, BMP3, CASP10, POLR2E, ATP6V1B2, RDX, SEH1L, HSPB6, NELFA, ZNF132, PQBP1, TNFSF10, NEK10, IL10RB, YWHAE, ATP6V1C2, ELOB, PAF1, ACVR2A, LRRK2, PRF1, FCGR2A, SCP2, CCNB1, TRPM2, MCM10, PTPRD, IRAK4, WDR20, GPX3, SGK3, BAG3, BCL6, GLRA2, BMP2, AGPAT1, SLC8A1, PPP3CB, GRIN2A, U2AF2, CHTOP, PRPF19, STOML2, PALM3, CCL3, HS2ST1, NFIL3, VEGFD, NPPA, TNFRSF25, PROX1, NEK2, SLC36A2, EXOC2, CD36, TWF2, RAC2, POLR2K, RPL8, MMP9, PTPN21, LUC7L3, HINT1, MRPL57, CLN5, MRPL1, BCL9L, NDUFS6, JAK3, GADD45B, MACROH2A1, NDUFA7, SGCB, PLA2G6, DAB2IP, ATF4, NR1H4, TOR1AIP2, PSMD11, DAPK3, MGST1, SPTBN4, DVL1, PANX1, PIK3R3, AP1M2, SNX18, RANBP2, PSMB7, FBXL7, AHSP, POLR2L, ZNF350, A2M, SLC6A2, NUP62CL, SORL1, PSMA4, UBB, RYR1, PCBP2, GSK3A, RPL27A, DHRSX, SEMA3A, RAP1A, SUPT4H1, H3C7, PTK2B, ERCC2, ITGB2, NUP58, RIPK1, DBNDD2, CFHR1, TBK1, DDX60, RPL31, SDHAF2, PIK3R6, L3MBTL2, POLL, RPL37A, PLIN2, NCS1, PRMT1, OR10H5, SLA2, ADIPOQ, CD79A, LAMA3, TLR2, KAT2B, TPCN2, THOC1, ELAVL1, SLC39A10, BCL10, SKP1, NODAL, MYOC, FBXW5, SOX7, PPP2R2B, MAGI2, RSPO1, TRAIP, GAS1, HSPBP1, SPSB1, FSTL1, ZDHHC19, ITCH, ACTR5, FBH1, PIM2, MAPK1, NLRP14, NOTCH1, PIK3R4, VAMP1, MTERF1, PIK3CA, ADAM12, TNFAIP3, PTGS2, MAP2K7, ATM, GLTP, CIT, NLK, PLCB1, BRCA1, TTK, TCF7L2, DDX3X, INSRR, SHPRH, NEUROD2, C8G, FEM1B, RAF1, NPPB, MAPK8, ITPR3, DYNC1I1, IDS, RBM4, CAV1, RET, GJA5

Column: DataSheet_1.xlsx-Supplementary_file_1-Unnamed_80
Caption: R-packages limma (28) and clusterProfiler (29) respectively. The gene set libraries for GSEA ( **Supplementary File 1**)  Gene set library for GSEA  Click here for additional data file
Genes (587): OR5AN1, CHRD, TGFA, RAPGEF2, TRPM4, SOD1, ID2, NDUFS5, CST4, PLA2G2E, PIGH, FOSB, TESC, SIRT2, UGT2B17, KIF3A, TNFSF10, CYCS, LPAR4, GTF2H2C, GNG12, PRKACB, CTSK, METTL16, HLA-DQA1, VPS54, PAX3, ZNF207, C8B, NMD3, BTG2, GSK3A, ERCC6L2, CPXM2, CEP43, CAMP, TGFBR1, PPP3CA, RPL36, SESN1, LRRC4C, ANKRD1, MRPL45, USPL1, TNRC6C, CLDN18, CPLANE2, TRPC1, PTK2, PEA15, THUMPD1, ADD1, RAB7B, SHC4, KCNN1, TNNI3, NDUFAB1, RAD21, PTPRM, DYNC1I1, PCK2, ABCB4, RPL38, XCL1, RAB11A, TNPO3, DAB2IP, LTV1, BRCA1, ID1, POLR2L, C1QTNF3, GLP1R, PDE3A, PCK1, CILK1, MCL1, PSMB1, GH2, TCF7L1, CD3D, PGK1, MRPL13, PRMT1, CALCR, TAPBP, SORL1, ING2, LYN, PWP1, SYNCRIP, DTX4, DMTN, PPARA, GLRA1, USP9Y, WHR1, PTPN14, PATJ, MARK2, RHOBTB1, NF2, STAT5A, IKBKG, RHOH, RBPMS2, ELK4, ICA1, PPP2R2A, RMI2, EEF1E1, NCBP1, HCST, IGHMBP2, PRL, C1QB, YBX3, ANKZF1, CSTA, FN1, ADGRB1, HRAS, CACNG8, ARHGEF2, IFT54, CAMK4, NR5A2, PIK3CB, TRPM8, VCPKMT, IRS4, ERBB2, HMOX1, PHLPP1, FBXO5, ERCC5, ATM, FEM1A, RET, KRT10, ATP5PB, CSNK1A1, RPL7, H2BC14, FERMT3, ATCAY, TGFBR3, GRM4, PPRC1, TRIM25, SNIP1, NNT, SLC19A2, SOX9, SGCA, GRIK2, HCLS1, GAS6, MLYCD, CD274, EPHB2, PLA2G6, HEY1, IL15, MED14, MRPS21, CCL13, POLDIP3, KRT85, DLX2, ELOVL2, ROCK1, EPHB3, HAP1, MAP1B, PICK1, TPR, PSMA8, ASIC2, HOOK2, IKBKB, NLRC3, MAGEH1, CCR7, KCNB2, UBL5, RPS18, ATP6V1C1, SPC24, RPS13, ITGB8, PPP1R13B, VCP, RFC5, NUBP1, STAT3, CTR9, RYR1, CASP8, SPPL2B, MYH9, NTRK2, GTF2H2, CFHR2, UBB, CDK9, FDXR, BMP2, CDC73, RANBP2, TRIM8, NUDT19, CCNB2, FER, CILP, ATP6V1G2, SNX6, GAB2, ITPR1, BMP7, CDC40, TUBA1B, COX6B2, PORCN, KCNH3, KNG1, CASP4, SLC25A3, RACK1, CCL2, GSTT1, CDKN2B, TPTE2, H3C3, MEF2B, SHH, USP39, PTPRD, CCNE2, RIT1, BUB3, PIK3R2, ANAPC16, ZNF106, POFUT1, P2RY8, GSTM1, ANXA4, CLIC4, CASP14, CDKN1A, DRD4, ZBTB35, MESP1, RICTOR, EIF4E, CDC42, MYBL1, MALT1, GSTP1, GPAM, GSK3B, CRPPA, ID3, EPB41L3, NRG3, ABL1, RNF43, CTAGE4, PCF11, FGF1, FPR2, TIMM10, NLRP13, VEGFA, C8G, ATP6V1F, HSPA9, AMBP, WASF1, TCL1A, CPT1A, KLF4, PPP3CB, PSMB7, UBC, GHRHR, PTPRT, CEP70, RPL34, SUPT4H1, MAP1LC3A, PIK3R3, PPP2R5B, DAGLB, IL12B, HTATSF1, ADRB2, LUM, CHI3L1, H3C1, RNF138, EYA4, LFNG, SET, CRYGD, KITLG, PKMYT1, RHOC, NUP188, UQCRB, DDT, ALDH3B2, MRPS12, SLCO1B1, LYPD1, SLC8A2, SOS1, CTC1, AHSG, XYLT1, HIVEP2, PIK3R4, CTSL, RAPSN, RIPK2, CDKL5, PLEKHF2, HDAC2, TPPP, DSE, PALB2, ATG101, RPL6, POMT1, CCL14, PRPF19, CDH24, PKHD1, GSPT1, BMP4, DPH3, KCNN3, PPP3R1, FGF5, WDR45, LARP1, AMHR2, OR10H4, SMCR8, APOH, PLA2G12A, GIT1, TBC1D30, ANGPT1, NFAM1, CDKN3, EP300, PLCB4, SMURF2, GNG13, H3-5, POLR1B, SLBP, PTK2B, LRR1, HTR2C, NDUFS3, KCNMB4, ATXN1, RAP1A, TLR4, MYDGF, MAP3K13, IL1A, CLN3, TRAF6, RIPK1, HCK, BRAF, OBP2B, FFAR4, COL11A1, CCL23, NKX3-1, RNF145, MAP4K3, ZBTB1, MC4R, CDK4, SSTR1, GOLGA2, PLD1, RHOQ, MEF2C, TP63, EZH2, PSENEN, BCAR3, CRIPTO, NOG, CCDC50, ITGB3, LSS, RPS19, HSPB1, DENND1A, BCL6B, CTSG, ANXA1, CFHR5, SIRT1, CEACAM1, CKS2, MAP2K7, INPP5D, GPIHBP1, ELL, SRCIN1, NPR1, YWHAB, LAT2, TBC1D10A, ACTL8, NDUFS7, PYGL, RASSF2, CETP, FOS, MYBPC1, TSHB, ALOX5AP, PRKACA, PIDD1, CDK2, FCF1, ARHGEF7, HECW2, PSMD10, HTRA2, SYNGAP1, PAFAH1B2, GSTM3, SLC19A3, STK36, RPS15A, SHC1, RPS14, PSMD12, PPP3R2, POLR2K, CCL5, ACACB, TGM1, THBS4, NDUFAF1, MECOM, FCGR2B, WNT7B, SERPINB12, COL4A4, FGF4, ELOVL5, PSMF1, MBOAT2, ATF4, SNX16, PPP2CA, CAPG, CTSS, BTAF1, IER5, UGT8, RGN, CD44, INHA, ACTR3, MAPK8, SORBS1, CUL3, CBL, DUSP1, TSPAN6, RABGEF1, NDUFA9, VAMP2, NPPB, MTOR, ABCA13, CDKN2D, PCBP1, ZNF43, MRPS23, RAC1, BAG5, RAG2, CD14, RING1, NRTN, RIMS1, CYP19A1, ARHGAP17, TXK, TIMP1, APOE, HYAL1, MAPK3, CTSC, NCK2, MCIDAS, NLK, MRAS, ARF6, HNRNPA2B1, THOC2, IGL, RASGRP1, SLC15A4, PDGFB, HMGCS2, TRIM27, PIK3CA, MRPL58, ECM2, BARD1, ARL6IP5, CATSPERZ, MPHOSPH10, SLCO1C1, PDE12, IFNGR1, MAPK7, IL10RA, NUBPL, PRIM2, NR5A1, CELA3B, PSMB8, CD36, CEP72, MNX1, MAP2K1, RPA4, H2BC26, GALNT8, AXIN2, IL6, MRPL14, TRADD, REG3G, PTPRS, NCF1, PIP5K1C, AGT, NOTCH2, GLI1, GABRA3, SNU13, C1QC, SIX3, YWHAG, PMEPA1, TM6SF2, ATF5, UBL4A, ACADL, DUSP9, RDX, NOS3, RTN4, STAT2, NUP62, FXYD1, WASHC1, NEU1, ME1, ALB, CACNG6, NR4A1, ZIC2, ZFP64, PDE1A, CTBP1, CLTA, RHOA, OR8S1, USP9X

Column: DataSheet_1.xlsx-Supplementary_file_1-Unnamed_81
Caption: R-packages limma (28) and clusterProfiler (29) respectively. The gene set libraries for GSEA ( **Supplementary File 1**)  Gene set library for GSEA  Click here for additional data file
Genes (574): FPR2, SACM1L, PLCG2, HNRNPA1, HSPB1, USP33, NDUFA10, C1QB, CLDN14, SIRT2, SVIL, PLAGL1, TBXA2R, IL13RA2, STMN1, TLR3, SLC24A5, NCALD, HTATIP2, BMP2, IL11RA, MAPK8, PKHD1, PPARA, SPAST, DYNLL1, NDUFAB1, ITPR2, EIF4E, ATP6V1G1, NPR2, C2CD5, CEP57, STMN2, DRC4, ABCB1, SLC22A14, PRKAR2B, UBB, AIRE, MAPT, MRPL55, CAMK2G, POLR2L, FES, CHRDL1, CTR9, GADD45A, CASP9, RRAS2, CUL1, MAST4, TRPM6, U2AF1, PSME2, RPL7, NLRP14, CTNNB1, MECOM, SCP2, MYBL2, DNTT, LINGO3, LYPD3, LILRB2, PRKACA, UPF2, RPS11, CCL24, AGPAT2, CEACAM1, SHC3, TUBB4B, RHBDF2, CD38, PIK3R3, ATR, EXOC4, PLA2G12A, PIK3CA, PLPPR4, GPNMB, GSTM2, KLHL3, HMGB1, PPP3R1, WNT2, GNG12, H3C4, PDLIM5, PIK3R5, ITGA4, SPARC, NGLY1, SERPINB3, PSMA2, ERCC2, SEH1L, GAS6, MAZ, VEGFB, NDC1, CHUK, ZNF45, PDHA1, PRKAG2, BTG1, SETD2, ZNF622, CENPA, CYP8B1, EIF4G1, ADIPOQ, PRDM16, NOS1, FOXM1, MC4R, IBSP, JAK1, RPL3, PACSIN3, CDK5RAP2, CD36, GCH1, ATP6V0A4, RHOA, RND3, SF3A2, UBXN1, HSP90AA1, TACC3, RAC2, KIF13A, COL4A6, CPT1C, ACE, APOE, DHRS9, TSPAN17, PLCG1, ARHGDIB, MBNL1, CDKN2C, TNFAIP1, MRPL17, PTCH1, SERTAD1, NDUFB8, SRR, PLA2G2A, H3-3A, PDILT, EPHB4, PTPN11, HSPD1, ABCC11, SOX9, CACNG1, JUN, GPRC6A, PHLPP1, SORBS3, SEC61A1, FFAR4, VPS35, TCL1B, TLR9, PSMD13, EEF1AKMT1, MC2R, CCL11, MMP12, TRIM6, DSEL, CRHR2, MEFV, BLM, ELK1, ZNF254, ANXA5, TERT, MRPS24, IGL, CAMKK1, MLKL, RPS13, BAG6, WNT9B, LLGL1, CXADR, SIGLEC9, TMEM131L, RCC2, CDKN1B, CITED2, SLC8A3, MYH2, SHANK1, TBC1D1, BUB3, EPC1, FMR1, MEF2C, RABGAP1, METTL3, DEDD2, LRRK1, DUSP3, TPD52, THOC1, GTF2H3, DHX8, KCNMB4, COL10A1, TP53INP1, HOOK1, ADRA1A, SYNJ2BP, CYP17A1, NKX3-1, FSHB, HRAS, INPP5K, FRG1, ELMOD2, SLC25A24, DYNC1H1, SP1, ITGB4, COX6C, ADRB2, RPS16, VEGFA, GFI1, THOC5, IL1B, PIP5K1A, PSMB5, ATP6V0E1, HHAT, RPS27L, SHH, SIRT1, PTPRC, KCNE5, LAMA2, PPP3CC, ZNF34, NFATC4, CCNB1, TBC1D10B, PDPK1, PABPN1L, SKP2, RPL31, PINK1, CLTC, POLR2A, NOS2, PSMB2, PTPRO, KIF7, TENT4A, CARD16, CSNK2A1, RCE1, CSF1R, ID3, NDUFS2, SGSM3, VAV1, RAPGEF6, TGFBR2, TMED2, SGK1, HCAR2, ADH7, NSMCE3, KCNK9, NDUFA9, ATG7, TSHR, SPPL2A, SMPD4, CFHR4, CAV1, A2M, PDGFA, JUP, GART, SKP1, MRPL53, SHC1, CX3CL1, FLOT1, EPHB2, CYP27B1, IL12B, ALDH3B1, USP34, OR4S2, MRPL58, POLR2F, CCR5, CFD, FBP1, FGF5, PSMA6, YWHAE, NEK2, STK36, MYLIP, ATF6B, BMP1, GPAT3, USO1, PLA2G12B, TPT1, COL3A1, GPR84, FNIP2, UHRF1, PSMB3, PTPN22, ITPR1, RAB43, CDKN2A, IRAK3, WDR33, CAMK1D, GALNT7, PLCB4, IL1A, ATM, DDX6, BRD7, GAS1, H3-5, NDUFS6, RTN4, HDAC3, IRF7, DRD5, PIK3CB, STAT3, CXCL2, PPP3CB, APOA1, GPHN, CKAP4, BMPR2, WARS1, RAB7A, ARNT2, C7, MT1X, KLLN, PIP5K1C, HRG, PSMD11, PLEK, HTR7, CPQ, HSPA2, POLR2G, SMURF2, FER, STK3, KCNMB3, CLDN17, PPP3CA, IGF1R, FSTL3, CPXM1, ATP6V0A1, MAP1LC3C, CKS1B, FCER1G, RPTOR, BST2, TMEM108, MEN1, MUC12, IFNGR1, DNM1L, EPHB1, MAPK9, STAT1, SGPL1, NDUFA6, TIAM2, NR1I2, SRD5A1, CCNE1, THBD, ROPN1B, RPS6KA5, PMAIP1, PER1, NME5, DLX2, NOS1AP, SOCS1, CCL22, TPR, PLCZ1, PIBF1, FGF8, CD28, RASAL1, NUDT21, UFL1, TMEM161A, HEATR5B, OTUD7A, STING1, TNFSF10, CCR7, ID1, IKBKB, MT-CO3, MTDH, BCL3, ACVR1B, INS-IGF2, ABL2, C5AR1, SLC38A3, CD99, PITRM1, NEU1, VDR, IFT57, HYAL2, CALB1, HLA-DQA1, HLA-DPB1, PHIP, TGFBR1, TAF6L, RPL9, SHC4, CLDN16, PPP2R5C, MAPK3, FGR, POR, CHRND, ERGIC2, CASP5, ALDOA, DIS3L, ATP5PO, RIPK2, HSD11B1, TTLL3, ME3, TAF10, DUSP2, RALGDS, PTPRR, RANBP2, GATC, ITCH, ZBED3, NDUFS1, DMP1, DHRS3, GPR179, GABRA2, GSN, CLTCL1, MAP4K1, SEC31B, MED12, RPL39, CAMK2A, CST3, TPSAB1, SYNCRIP, IFNG, PSMD10, G6PC3, UPF1, WDR43, NLRP12, ZEB1, HNF4A, MAP1B, ACRV1, NEDD4L, CASP10, PTGDR2, MBOAT1, HMGA2, SNX4, CAMK1, ZC3H12A, KCNE3, NFU1, H2BC13, ITGAV, FPR1, HAX1, FGF7, EEF2, POMC, GORASP1, MAPK1, NUP62, THBS1, CSNK2A3, CDK6, TBC1D22B, OR10S1, PSMB8, RPS17, PCK1, SAMD4A, PRDX3, SPIDR, CTSZ, BCL9L, TNKS, PPP2R5E, PDZD7, TESC, LAMTOR1, XDH, PHF12, EXOC1, FOS, WHR1, IFNGR2, LYN, MAP7, KIFAP3, ACVR2B, ELOC, NEU2, H1-5, ALPI, PID1, KCNH4, PCK2, RAB22A, FGF6, APOD, GRIK3, ABL1, SOX4, GJA8, RPL36A, AAK1, RANBP1, C8G, CUX2, MARCKSL1, NCK1, MTCL1, ROCK2, PTPRT, CDK1, RHOH, C8A, ID2, CSNK1A1, H3C1, PTPRS, MGST1, VAMP5, EGLN3, INHA, ATP6V1F

Column: DataSheet_1.xlsx-Supplementary_file_1-Unnamed_82
Caption: R-packages limma (28) and clusterProfiler (29) respectively. The gene set libraries for GSEA ( **Supplementary File 1**)  Gene set library for GSEA  Click here for additional data file
Genes (575): SMURF1, CXCL1, TNFSF10, SRSF11, GRIN2A, THOC7, ARHGEF6, CCL13, HIVEP1, RPS27A, NDUFS1, RAPGEF4, DMD, HRAS, APOE, SIX1, MT-ND4L, BRINP3, MECOM, RHOU, NLRP12, ADRB2, F2RL1, CPAP, STK39, NDUFA5, CFHR5, HNRNPA0, DYNLL1, MRPL54, YWHAE, STRA6, INSRR, CCL8, TPD52, AP2B1, MPP2, FUBP1, PTGS1, LRRK2, C1QA, MED17, RPN2, POLR2B, RNF44, TMEM88, PSMD13, SYNCRIP, ZNF254, FADD, KCNN3, GNGT2, SOST, WNT7B, EVI5L, EIF5B, TNKS, TRPM7, HAX1, VCP, ELP1, RAB3GAP1, BMPR2, FLT4, SCARF1, NRP1, PPP3R2, SOX18, SYAP1, MTREX, TH, HTR2C, JUP, GABRG2, CST2, RNPS1, SKP1, H3C2, DHRS2, IL6, UBC, ITGB8, LGI1, MGME1, RPL3, WASF2, PECAM1, PCGF2, PTPRE, EFCAB7, ARHGEF2, ATP6V1G2, CD44, ZNF35, ITPR2, COL11A1, PSMF1, MRPL55, CHRD, POLA1, PIK3CA, HMOX1, F2, SNX3, PTCH2, SIGLEC7, RPL4, TRAT1, MAPK8, SNX10, XPOT, PDGFB, FIG4, VDR, PDGFA, VEGFA, HP1BP3, IRF9, TSPO, EMP2, KPNB1, PSMD10, SEH1L, PSMA7, PIK3R2, SLC24A3, RABGAP1, POMT1, H3C6, STAT1, CPT1B, DCPS, PIGG, SLC7A6, TNIP1, DCUN1D3, ZNF365, STK4, ADA, EDNRB, CYB5R1, FLOT1, CTSL, RAPGEF2, COL4A1, CCR5, EPHB2, CTSA, TOP1, CETN2, OPHN1, NFKBIA, IL1A, TLR7, BMP10, CSNK2A2, IL11, SNX9, IGF1R, NOS2, USP18, PPP3CC, ANKIB1, PDGFC, ATP6V1G3, CASP4, DISP3, ETV1, ZNF251, CCL18, PRL, ANKRD1, ATP2B4, SAMD4B, RAB10, KCNK16, GRPR, USP15, RORB, CYB5B, LLGL1, OR10H3, MFAP4, PIK3R6, ELK1, KIF13B, GSPT2, RBM8A, CAV1, MYBPC3, RPS14, ACVR1B, MAP1LC3B, MAGEC2, TRIM5, SYK, PDGFRB, VPS53, ATP6V1C2, SERPINB3, NPM1, ERFE, RBPJ, CD247, PPM1E, MRPL18, RPS6KA6, CDK9, VAV1, CD24, CLEC7A, ARRB1, CTSH, ATL1, ACTR2, CACNG2, CDC7, CYP27B1, RPA4, KLHL40, PTPRU, RNF152, SELPLG, LTA4H, ARRB2, HYOU1, B4GALNT1, CHPT1, IFNB1, ERGIC1, IGFBP3, CALB2, HCK, ADM, XPA, OTUD7A, PLCB2, SNX5, MACROH2A1, SULF1, BBS4, BRCA1, TNFSF11, CEP152, CCL21, ANAPC10, TENM1, PPM1B, GSTP1, MMD, CCDC106, APOC1, MRPL11, SKP2, BPNT2, SOD1, FOS, PRKACB, KLK14, MAST3, AGO2, MME, WASHC1, UBXN6, PLIN3, NCK2, SPHK2, MYBL2, TNFRSF1A, DUSP4, H2AX, PRMT1, PKLR, CACTIN, KCNIP3, TOP2A, TMEM108, PER1, UPF1, BCAS3, COXFA4L2, HAUS3, SHC1, KLHL12, PF4V1, PDPK1, MRPS21, RPL8, DAB2, SH3D19, GAB1, MEN1, CD40, RPTN, RNF146, REG3A, PTPRR, PLAAT3, RHOJ, TFCP2L1, SUDS3, NPPB, CSDC2, GALNT6, RASSF1, CHUK, PSMB7, IFNGR2, RIPK3, NDC1, NEDD8, OPN1LW, SLC25A13, TSGA13, ZNF253, BAG4, SFN, LAT, PLD2, PPP2R5B, HMGCS1, MCM6, COL3A1, FMOD, ERCC3, IL18, ELOVL5, PDGFD, CDK1, STAT4, INPP5J, IL1B, RACK1, TWIST1, PNPLA8, NUSAP1, GYS1, MAPT, SGSM2, PLTP, PSMA8, CRLF3, PLCB4, RAC2, RNF139, CHAD, EMG1, AKR1C3, IL12A, MYOG, MRPS22, ACVR2A, TMPRSS6, SLC6A3, NFATC3, RHBDF1, CSK, TIMP1, DYM, BRD4, SEC13, SRP54, LCMT1, LYPD5, BAG6, CENPS, CPB2, AZU1, THOC3, ACACA, NDUFS5, SEC61G, POLR2D, TDO2, YWHAB, PSMB4, SLA2, KRT19, H3-3A, IKZF4, RASAL2, KIDINS220, HBQ1, IP6K2, NEDD4, MAPK3, HDAC2, SUMO1, KIT, GPER1, NUP43, MYBPH, PHAX, MTDH, CRYM, BNIP1, STAT5A, SPHK1, CXCL8, NLRP11, TRIAP1, LYN, IAPP, STAT3, C1QBP, PSMB6, MRPL4, CDC5L, FPR2, RAC3, CTSK, DNMT3L, CHMP1B, SEL1L, ACTA2, MRPL1, SEC31A, NDUFS4, FRK, DLD, PTK2B, EDN1, TRIM38, PDE4C, PTPRK, PCSK9, IRAK3, MAGOHB, HCRTR1, RRM2, CCL7, FGF6, PAFAH1B2, PPP2R5D, WNT3, RAP1A, PRKACA, POLR2C, SNTG2, GNG12, IL10, NCBP2L, TSPAN5, FBXO7, DDX47, ECE1, JUN, NKX3-2, VPS35, CHD4, REL, PCK1, CLDN15, PITPNB, DCC, IER3, SRI, PSME3, UBD, PELI1, GAS6, RPL18A, WRN, STC2, SHC2, IKBKG, USP19, SLC7A11, BRAF, ITPR3, UBE2G2, CORO1A, GSTM1, TENM3, AXIN2, CDK5, NPR1, CBFB, CUL3, RIPK1, MT-CYB, IL12B, ATP5MG, ATR, STAT2, ITGAM, ATG101, NUDCD3, CTCF, TLR9, CDH26, CSNK2A1, ADH4, BHLHE40, PKHD1, KLF4, NQO1, TIMP2, RANBP1, LAMA5, FGF7, PSMD14, ADIPOQ, HYAL1, CD37, ST3GAL6, ALX1, GBF1, HK2, OR2Y1, SHPRH, DUSP7, MEF2A, RRP1, NUP62, FNIP1, IKBKB, TCL1A, IL26, FSTL1, GLRA1, P2RY4, CLCN1, PIK3CB, KCNN2, CEP41, RANBP3, CLCN3, SLC17A9, FBF1, CALHM1, OR4S1, PTGS2, SLC36A1, NDST3, RAB9A, ATP6V1C1, JAK2, CAMK2G, ABL1, STING1, GPR19, BGN, RPL9, SF3A2, SHH, NTRK1, KCNJ5, SF3A3, GATA4, FAF1, TNXB, SEC22C, APBB1IP, RGS2, LPCAT3, TGFA, GRIA1, ADRB1, CEACAM1, TREX1, UBE2J1, CCR7, PTPRO, SLC38A5, MCM5, ARAP3, FBXO5, CCNE1, POLR1C, HRG, PARP9, PSMB5, NDEL1, ARID2

Column: DataSheet_1.xlsx-Supplementary_file_1-Unnamed_83
Caption: R-packages limma (28) and clusterProfiler (29) respectively. The gene set libraries for GSEA ( **Supplementary File 1**)  Gene set library for GSEA  Click here for additional data file
Genes (566): FLOT1, STAP1, MMP2, NTRK1, CTAGE9, PGAM2, APOA5, CD34, ITPR1, CD40, RTN4R, PLCB4, THBS3, RAP2A, CDK5RAP3, DRD2, ATP6V1C1, IP6K1, RAB9B, WNT4, MUC12, ATG5, RPS15A, NEGR1, CELF3, CR1, THOC6, CACNG2, GNGT2, TBXA2R, AP2B1, PLCG2, MBTPS1, WNT16, SIRT1, NR5A1, LCMT2, RPL38, GSTO2, BRINP2, CTNNB1, NEDD8, IL10, IL18, CDKN2D, CTLA4, SPHK1, CETN2, RAB5C, LILRB1, RIPK1, PPP1R10, IRF3, ACOT11, MRPL11, PXMP2, RPL30, FBXW7, VEGFB, VPS4A, ROR2, IL36RN, GLRA2, NR2E1, CFHR4, L3MBTL1, MT-CYB, ACTA1, TIMP2, TLR6, RHOF, PRMT9, OR8J3, BDKRB1, SOX9, FGF9, JUN, FBXL4, ITPR3, TMEM64, IL34, FGF8, DHRS4, AAAS, CDK6, JADE1, REG3G, LEPR, PSMB6, FLCN, C9, CAMKK2, PIK3CA, NDUFA3, ABL1, TBK1, DHRS2, PSMD12, PIP5K1B, KCNK17, AGO1, SLC35G1, CIITA, ITPR2, COL17A1, ATP2A3, SLC22A15, CDK5RAP2, PPM1F, PAFAH1B1, ELOVL6, HACL1, STRAP, DCN, LGALS9, BMP10, DTNBP1, POLR2C, RASAL3, NDUFAB1, MDGA2, ID3, CASP2, MYPN, BGN, PPARG, MRPL15, RPS15, TFCP2L1, GATA6, ELOVL5, WDR46, INS-IGF2, TSPAN7, PIK3R2, EIF2AK4, KMT2D, POLR2H, PTK2B, RPS21, CCL20, NKX3-1, ERCC3, AXIN1, NCK2, C8B, NFATC2, RCC1, MCRS1, RORC, ATP2B3, DPPA3, ADH5, CSNK2A3, MYO18A, SMCR8, TUBB4A, STK10, SS18, GCNT2, SMG6, CTSE, BDKRB2, RRAD, UBB, RPL8, NCBP2, SCD5, BAG6, BCAR1, ANGPTL4, RAPGEF2, NUDT19, MEOX1, RPA2, PSMB7, MRAS, ITGA4, SPAG16, MTM1, PLAU, NINL, BMPR1B, CSNK1A1, NDUFS3, MED16, ADH7, RANBP2, GP1BA, OPHN1, ANGPTL8, TBC1D10B, TMEM100, CCNB1, OAT, PODN, PTPRJ, PLAGL2, MT2A, RHOA, RNF141, NUDT16, NOS2, ITK, RAD51C, CAV3, STAT3, CD247, PNPT1, NEUROD1, PSMD11, RYR2, SGK2, ARHGEF7, KITLG, PTH1R, RPL4, ECM1, DPF1, NUP43, YTHDF3, LCE1D, IL1B, GNG11, ECT2, CYP4A11, ODAM, PTPN20, SHC2, UBC, CCL2, DDR2, CDKL5, FPR2, GZMB, PRELP, SNX2, PRSS16, CARD8, WDR33, CACNG3, MIEF2, CRLF3, PRAME, PROZ, RPS27A, EPS15, CCL23, MCIDAS, DISC1, DEFB119, GNG13, YAF2, ACP5, SGSM1, SPI1, NDUFS4, FGF7, CCDC50, CYP7A1, CLDN9, CTR9, GAK, ITGB8, THBS1, ACD, ITGAV, DAB2IP, MAPK1, SLC24A4, SUMO1, SLC25A12, ATP6V0E2, STAT1, TNIP2, SSR1, HAVCR2, PDE4B, PRR9, OR12D2, AGER, RAC1, SMPD1, CAMK4, KLK8, TTBK1, ROS1, CCR8, SYK, TAP2, ANAPC11, C1QBP, HYAL2, TGFA, SAMD4A, PAX2, CEP192, MRPL48, SNX9, AXIN2, PER2, KCNH4, TIMM13, FSHB, HMGB2, RAP1B, IL7R, TCP1, ENPP2, ABCC4, GPIHBP1, GPX3, ITGA2B, HNRNPA1, FAIM2, TBC1D22A, ZNF132, DOT1L, KCNN3, RIPK2, UBE2V1, BLOC1S4, CHD8, FUBP3, HLA-DQA1, NME8, ASL, FCER1G, PSMA3, GOLGA2, FAF1, NCOA3, EIF4EBP1, MAPK3, SFI1, TRIM3, GABRB3, POMT2, CD28, PDGFB, ALPL, DUSP18, XPC, GTF2H1, KIT, HK2, CMKLR1, RNF217, PLD1, CORO1A, FN1, MBD4, CARD9, ANKRD53, FLOT2, RAB4A, TAF1, ATG16L1, BRMS1, KCNC4, GPSM1, GOLGA7, MRPL12, POLK, HRAS, H3-3B, F2, METTL3, PTPRD, VAV2, SERPINB4, IKBKB, CDK5RAP1, PABPC1, ZNF35, PDGFRA, HBEGF, ADAMTS9, APAF1, RNF146, RRAS, PIK3R6, JUNB, CLDN14, BTG4, CPT1A, SH3D19, MPP2, GPRC5B, UBE2J1, GADD45G, CYB5R1, LMNB1, NGF, EPHB4, FMOD, IQCB1, ARF6, CST1, SYT17, RNF213, SNX4, THRAP3, NUDT2, MCHR2, BDH2, NDUFA11, RAB14, BABAM2, DYNLL2, SLC19A3, ANGPT1, ID1, ENC1, CCL19, GUCY2D, OR8D4, NLRP13, PTGS2, NLRP10, PACRG, PTPRO, ID2, ARIH2, EVI5L, HNRNPA2B1, UHRF1, MYL12A, SSTR2, CLN8, ABCB6, AOX1, ATXN1, FKBP1B, GABBR2, FPR1, HELB, AGFG1, COL4A3, NPR1, PRPF40B, SP1, GAPDH, STAT2, AP4S1, TERT, ANKRD54, PLA2G15, GNGT1, MED17, PSMF1, ATP6V1H, CDKN1B, TRPM7, RFC2, MTOR, TENT4A, PTPRR, VEGFA, SPTBN4, DOCK1, LAMA4, UTP3, ATG101, TBC1D10A, MECP2, PCYOX1L, BFAR, WASF3, PKM, HACE1, RPS13, SLF2, TLR4, MAPK7, CDC42, NPY, HLA-DQB1, JAK2, C1QA, SCYL1, CD59, MRPL51, RPL37, MAST2, PICK1, TYRO3, MAPRE1, NCK1, PLCB3, MCM3AP, USP34, MRPS22, NEK11, RRP7A, LIAS, PLEKHF1, HEATR5A, TIGAR, MYO6, EIF4EBP2, AGTR1, BRD7, DRD4, UBQLN1, PSMD10, CLN5, MCM7, DDX5, PCK2, VWF, PIK3R3, PIK3CB, FOS, DSCAML1, ATP6V0E1, SLC7A7, MALT1, PKHD1, LDLRAP1, SOD2, HSP90AA1, NTRK3, ZBED3, PALB2, RAB7B, ERCC8, KAT2A, SLC25A4, ELP3, ELOVL1, ITGB1BP1, TGFB1, KIF14, HIVEP3, PSMD13, H3C7, ROCK1, INTU, RASSF2, RARA, COPS7B, RPS19, RHBDL3, PIK3R4, SOX17, KCNMB4, RRAS2, NCAPD2, RPL34, PDGFD, ZNF493, ATG7, SKP1, PRKACA, PSMA4, CNOT12, ATP2B2, HMOX1, SUPT4H1, ADIPOQ, BBC3, BRAF, AKT1S1, ACVR1C, IRAK1

Column: DataSheet_1.xlsx-Supplementary_file_1-Unnamed_84
Caption: R-packages limma (28) and clusterProfiler (29) respectively. The gene set libraries for GSEA ( **Supplementary File 1**)  Gene set library for GSEA  Click here for additional data file
Genes (570): EMP2, NCBP1, CEP76, PTPRO, SLITRK2, IL9R, RPS16, HRAS, SPDL1, PPP3CB, COX5A, CENPA, EPHB3, WHAMM, F2, CDK5R1, C8A, LCP2, VAC14, ATG4D, PHF20, CEP164, ATP2B4, CASP8, LCE3D, TNNI3K, MRPL12, IP6K3, PSMB8, APOA4, CCL8, ADAM10, RNPC3, LRRC55, CD44, TRPM6, TK1, ITGAM, RFTN1, DSG1, GAA, SF3A3, NTRK2, ADH4, SEC22B, RDX, CHD8, MRAS, JARID2, NOS1, NKX3-1, FGF8, RPS20, FUCA2, AMHR2, MCOLN2, RILPL1, SCD, MBTPS2, RHOBTB1, PYGL, NPR2, BARD1, MET, CDK4, FCER1A, MUC5AC, PDGFD, RAPGEF1, IL1A, GPR179, IFNB1, MB, AAAS, TNFRSF1A, SPTA1, TLR4, GP1BA, RPL36, DMD, NEK1, ZBTB35, MAP1S, TAF6L, HCK, GAR1, GALNT5, KRT18, SOX2, ERMAP, SDCCAG8, EGLN1, CCL11, FBXO43, CROT, MRPL3, FOXS1, RPL8, UBL4B, ERCC3, FOS, TGFB1, ENO1, AKR1A1, ADAMTS13, BCL9L, RRAS, POLR2D, CHI3L1, SOD1, PAFAH1B1, PLEKHF1, SNX5, ADRB1, MERTK, MCOLN1, TRIM24, BCAR1, CHRNE, TRIM9, DNM1, FGF1, WNT9A, SFN, HNF4A, JUN, NMRK1, RIPK1, SLC30A10, LAMC1, SPIDR, PLCG1, SYMPK, KRT25, IFNG, PODNL1, CDK8, MKI67, TIAM1, AHCY, XAB2, RTN4, ILK, RPL30, TBC1D10A, DACT1, MYOCD, ATG5, MYLK4, EIF4EBP2, SLU7, ARF4, FMN2, JUP, CSNK2A3, SHPRH, ALDOA, CHRAC1, PABPC1, AKR1C3, PPP1CA, SESN2, ARPC1A, IL15, PSMD12, PLCZ1, GIT1, TRIAP1, MAPK1, ATXN3, IL23R, CFI, PIK3R2, RAC1, DCPS, FKBP1A, LAMB1, ACTA2, FABP3, VPS4B, CGN, SLC25A17, PDE3B, FSHR, CAMK2N1, TIMM9, ITPR3, IL36A, LCMT1, RPAP2, KANSL3, OR8J2, UBC, PPARG, DCT, DENND1B, PLCB2, OR10H5, ORC6, TNFRSF4, ANAPC11, TBX1, ADORA2B, GUF1, NUP35, CAV2, MED16, ITGB7, APOB, CCR5, OR4C46, RPS27A, PLCB4, FURIN, RPA3, PTEN, BAAT, HMOX1, ERAP1, IL10RB, PRPF40A, TRIM34, MAPK3, MRPL48, PAF1, RRAS2, SNX24, GPNMB, CEP72, GABRB2, GNGT1, WWTR1, C8G, PRKACB, BABAM2, CD79B, ID2, FBXO4, SCN9A, KIF26A, ROCK2, DOCK1, SOX17, SYK, MRPL20, FUT1, PDGFRB, DSCAML1, MYH3, FNIP2, POLR1E, PSMB3, GAS1, TCEA1, PDPK1, GNG12, COL4A2, ATG2B, FPR1, NDST3, PCK1, PDZD7, STC1, PI4KB, SCN1B, AP1M2, ID1, MED18, FARP1, BGN, CIMAP3, PSMA1, ATP6V1G1, BMP4, CDC40, ATP2B2, CD36, HAUS2, HOXD3, CSTF2T, UFD1, MYLK, RIPK2, CR1, THBS1, CUL3, STAT1, CXCL3, DUSP8, KCNJ6, ABCD1, CST11, TACC3, SULT1E1, PAWR, NLRP12, TRIM71, TAF8, GNG10, ATP2A2, CCL22, MAP2K6, BRAF, CLINT1, ITGAX, PSME1, TRIM21, CCL7, NRG4, PLD6, PTTG1IP, AXIN1, ITGAV, SEC13, GTF2H1, EXD2, SNX3, ACVR1C, EVI5, RARB, PARP4, FGF9, PAX7, XPO1, LAMTOR3, SLC7A5, PYDC1, COX7C, BUB3, GRAMD4, RNF145, RAC2, INPP5K, TBX5, PIM2, TBC1D10B, ELOVL2, H3C8, CDKN2A, IL12B, ARNT, ID4, DCUN1D1, UBE2G1, TAP1, PCSK9, HINT1, MNS1, XCL2, KSR1, MEF2C, ATP5PF, RBMS3, TERT, KLF2, BTG3, PLCB1, CASP3, STAT5A, PIK3CD, TRPM4, BRCA1, BRPF1, CCL15, HSPA5, CTSG, CSNK2A1, GTF2H4, CCNE2, PSMD14, ATP6V0A4, NDUFS8, PRKACA, OR1D2, UBB, IGLL5, EDN2, NRTN, RORA, NCOA6, CKS2, MAPK8, PPP1R10, CYB5R1, LYN, TP63, DDX3X, PTPRC, METTL21A, SNIP1, LRRC7, ICOS, RAD51B, AREL1, DYNLL2, MPZL2, MRPS30, AIRE, CSF1R, COX5B, C1QBP, CLIC2, DDX1, TBC1D2, KCNN4, NLK, CDH23, DRD2, KCNK18, RFC4, PPARA, TNC, VPS4A, PWP2, SIRT1, DHX58, PIK3R3, MMP13, ATG7, PEF1, DVL1, SLC17A1, KIF13A, GPAM, P2RX4, APOH, MRPL40, FBXO7, RAP1A, POP4, FUNDC1, ERP29, COA8, IL12A, WNT4, TNFRSF11A, SLC36A3, GHR, COLGALT1, ZC3H12A, RXFP3, NDUFS2, MCM2, SUN5, TBC1D32, BAG3, SUMO3, CCL17, LEPR, JAK3, GOLGA2, STAT3, MRPL16, LINGO2, MGMT, VPS35, LMAN1, PLB1, IKBKG, SHC2, MRPL49, PET100, GLUL, SUMO2, HTR2A, LRRK2, SULT1A3, CYP11B2, GFPT1, CALR, CPM, CBR1, MTERF1, ARAP1, CHMP1A, RNF139, MEN1, SGK3, EIF4EBP3, LIPT1, STK11, ZNF804A, EPS8L1, MIXL1, GPX4, ADAM33, EIF5B, YWHAG, PNPLA2, ATP6V0E2, TFAP4, SBF1, NOS2, PRIM2, TRIM62, PIK3CB, NFYC, ALMS1, SLC6A4, CDKN1A, TNIP1, PER1, CYCS, PTPN21, EDA2R, RHOD, TST, GUCY2C, B3GNT7, BCL2, ATP6V0A2, ITGAL, STRAP, PSMA5, GRIK1, DLX1, HRK, PDE4A, RPL13A, ARL4A, GRID2, ATP6V0A1, NPM1, PSMD10, DRD3, TMED10, TGM5, WWOX, PDGFA, CXCL9, ARL2BP, NFATC1, CA2, PNPT1, F3, IKZF3, METTL3, CYP11A1, VAPA, RHOBTB2, APOC3, HYAL1, PROM2, HCLS1, TIMP3, GPER1, GSK3B, OR8D2, TXNIP, SEC61A1, THEM4, PIEZO1, PIK3R6, EPGN, INMT, ADRM1, GSTM1, NDC1, P2RY14, CPB1, ZNF250, CD27, ADIPOQ, LBP, FUZ, MRPL52, ELOVL4, CYLD, MAPT, MYO18A
